Paper: PMC7001741
Gene lists read by software from the paper's tables and supplementary files (Rummagene). Names were converted to human gene symbols, whatever the organism studied; row order is not kept.

Column: fpsyg-10-02854.nxml--Participant
Caption: All responses appeared to be positive but not overwhelmingly so (**Table 4**)  Laryngectomees’ short evaluation of their beatboxing experiencesp1p2p3p4p5p6p7p8Average
Genes (3): EXOSC2, EXOSC9, EXOSC10
